Paper: PMC7017630 (part 1 of 13)
Source: Rummagene, which extracts columns of genes from supplementary tables. Genes are given as human symbols even where the study used another organism, and not in the table's order.

Column: 12915_2020_743_MOESM12_ESM.xlsx-Quail_Ileum_1_ConvLP-gene
Caption: in quail, we examined pathway and GO term enrichment of DEGs (see Additional file **12**)  List of differentially expressed genes, FDR < 0.05 and fold change > 1.6 in infection study
Genes (113): ABCC2 ACOT12 ACSL1 ADIPOQ AK3 ALB ANO1 ANXA1 AP3B1 ARHGEF38 ATP8B1 B3GNT3 B4GALNT4 BAG2 BAG3 BLOC1S3 BTBD8 CACNA1D CAP2 CAPN6 CAT CDKN1A CDO1 CFAP73 CMPK2 CNNM2 COL6A6 CTH CTXN1 DDC DHX58 DPYSL3 DUSP3 EPSTI1 FSTL5 G6PC1 GDPD4 GFRA3 GLIPR2 GPD1 HEPHL1 HEY2 HPGDS HRH1 HSD11B2 HSD17B4 HSPB9 IRF4 ITGB8 KCNIP2 KIFAP3 KLB LRRC56 LRRC8B MAP2K6 MAVS MYRF NCS1 NXNL2 P2RY4 PATL2 PDLIM4 PDZK1IP1 PLA1A PLD5 POU2AF1 PRLR RAB3C RASL11A RBPMS2 RGS1 RSAD2 S100B SEMA3B SGPP2 SLC13A1 SLC25A4 SLC25A48 SLC26A6 SLC2A12 SLC34A2 SLC51A SLC51B SLC5A11 SLC5A12 SLC5A8 SLC6A20 SLC9A3 SNTB1 SNX10 SOCS1 SPP1 ST8SIA6 STAT2 SULT1B1 SUSD2 TINAG TM4SF4 TMEM252 TMEM86A TNPO1 TRAF3IP2 TRAFD1 TRPM6 TTC38 TTPA UBXN2B USP18 VILL WDR36 ZBTB16 ZC3H12D ZFYVE16

Column: 12915_2020_743_MOESM12_ESM.xlsx-Quail_Ileum_1_ConvLP-chicken_ortholog
Caption: in quail, we examined pathway and GO term enrichment of DEGs (see Additional file **12**)  List of differentially expressed genes, FDR < 0.05 and fold change > 1.6 in infection study
Genes (125): ABCC2 ACOT12 ACSL1 ACSM5 ADIPOQ AK3 ALB ANKRD26 ANO1 ANXA1 AP3B1 ARHGEF38 ATP8B1 B4GALNT4 BAG2 BAG3 BTBD8 BTN1A1 CACNA1D CALCA CAP2 CAPN6 CAT CDKN1A CDO1 CFAP73 CMPK2 CNNM2 COL6A6 CTH CTXN1 CYBRD1 CYP2C8 CYP2W1 DDC DHX58 DPYSL3 DSG4 DUSP3 EPSTI1 FSTL5 GDPD4 GFRA3 GLIPR2 GSTA4 GZMA GZMK HEPHL1 HEY2 HPGDS HRH1 HSD17B4 IFI27L2 IFIT5 IL13 IRF4 ITGB8 KCNIP2 KIFAP3 KLB LRRC56 LRRC8B LY6E MAP2K6 MAVS MT3 MYORG NCS1 NIPSNAP3A OASL P2RY4 PATL2 PDLIM4 PDZK1IP1 PLA1A PLD5 POU2AF1 PRLR PTCHD3 RAB3C RASL11A RBPMS2 RGS1 RSAD2 S100B SEMA3B SGK3 SGPP2 SLC13A1 SLC25A4 SLC25A48 SLC26A6 SLC2A12 SLC34A2 SLC51A SLC51B SLC5A11 SLC5A12 SLC5A8 SLC6A20 SLC9A3 SNTB1 SNX10 SOCS1 SPP1 ST8SIA6 STAT2 SUSD2 TINAG TM4SF4 TMEM252 TMEM86A TNPO1 TRAF3IP2 TRAFD1 TRPM6 TTPA UBE2L6 UBXN2B USP18 VILL WDR36 ZBTB16 ZC3H12D ZFYVE16

Column: 12915_2020_743_MOESM12_ESM.xlsx-Quail_Ileum_1_ConvLP-duck_ortholog
Caption: in quail, we examined pathway and GO term enrichment of DEGs (see Additional file **12**)  List of differentially expressed genes, FDR < 0.05 and fold change > 1.6 in infection study
Genes (100): ABCC2 ACOT12 ACSL1 ADIPOQ AK3 ALB ANO1 ANXA1 ARHGEF38 B4GALNT4 BAG2 BAG3 BTBD8 CACNA1D CALCB CAP2 CAPN6 CAT CDKN1A CDO1 CMPK2 COL6A6 CTH CTXN1 DDC DHX58 DPYSL3 DUSP3 EPSTI1 FSTL5 G6PC1 GDPD4 GFRA3 GLIPR2 GSTT2B GZMA HEPHL1 HEY2 HPGDS HRH1 HSD11B2 HSD17B4 IRF4 ITGB8 KCNIP2 KIFAP3 KLB LRRC56 LRRC8B MAP2K6 MAVS MYORG MYRF NCS1 NIPSNAP3A P2RY4 PATL2 PDLIM4 PLA1A POU2AF1 PRLR RASL11A RBPMS2 RGS1 RSAD2 S100B SGK3 SGPP2 SLC13A1 SLC25A4 SLC25A48 SLC2A12 SLC34A2 SLC51B SLC5A11 SLC5A12 SLC5A8 SLC6A20 SLC9A3 SNX10 SOCS1 SPP1 ST8SIA6 SUSD2 TINAG TM4SF4 TMEM68 TMEM86A TNPO1 TRAF3IP2 TRPM6 TTC38 TTPA UBXN2B USP18 VILL WDR36 ZBTB16 ZC3H12D ZFYVE16

Column: 12915_2020_743_MOESM12_ESM.xlsx-Quail_Ileum_1_ConvHP-gene
Caption: in quail, we examined pathway and GO term enrichment of DEGs (see Additional file **12**)  List of differentially expressed genes, FDR < 0.05 and fold change > 1.6 in infection study
Genes (359): ABCA2 ABCA3 ABR ACE ACOT12 ACTA1 ADAM28 ADCY6 ADI1 AGRN AHNAK2 AIFM2 AKR1D1 ALDH1A3 ALDOC AMPD2 ANKRD9 ANO5 AQP8 ARHGAP32 ARHGEF10L ARHGEF11 ARID5A ASAP3 ASS1 ATN1 ATP2B1 ATP2B4 ATP6V1F B3GNT2 B3GNT3 B3GNT7 B4GALNT3 B4GALT1 BAG3 BCAR1 BEST4 BLOC1S3 BLTP2 BOP1 BPI BRD2 BRD4 CA9 CALB1 CAPN1 CAPN15 CAT CCL19 CCNI CCT3 CD36 CDADC1 CDH5 CDO1 CDON CGREF1 CIART CIDEA CLCN7 CLDN7 CLK2 CMPK2 CNOT12 COL1A1 COL1A2 CORO1B CORO7 CPO CREB3 CROCC CTH DAB1 DAG1 DDT DHX58 DYNLT3 ECM1 EIF1 EIF4G1 ELAPOR1 ENDOD1 ENPP7 EPHB3 ERBB2 ERBB3 ESM1 ESPN F3 FABP3 FAM20C FAM3B FASTK FBLIM1 FBLN5 FBRSL1 FCHO1 FIS1 FKBP5 FKRP FLVCR2 FMNL1 FN1 FOXD2 FOXP2 FOXP4 FURIN G6PC1 GDF10 GGT1 GIP GIT1 GJB1 GLDC GLMP GLP2R GPD1 GPRC5C GSTK1 GUCY1A2 HAAO HECTD4 HELZ2 HES1 HHIP HHLA2 HINT2 HMGCS1 HMOX2 HNRNPUL2 HOXB13 HPX HSD17B2 HSPB1 HSPB8 HSPB9 HSPG2 IDNK IGFBP5 IL34 INTS3 IRF2BP2 IRF7 IRS1 ITGB6 ITIH5 IYD JAK3 JUP KANSL2 KCNE1 KCNH2 KCNQ1 KDF1 KHDRBS3 KHK KIAA0319L KLB KLF11 KLF5 KMT2D LAMA5 LCT LMNA LRP1 LRRC75A LTBP2 MACF1 MAL MAP1LC3A MAP1S MAP3K14 MAP7D1 MAPK1IP1L MARVELD1 MCAM MECOM MFAP5 MFGE8 MGST2 MIF MMRN2 MOV10 MPST MRC2 MROH1 MSMO1 MST1 MTSS2 MUC5AC MYO18A MYOCD MYRFL NAA40 NANP NBEAL2 NCKAP1L NCS1 NFKB2 NFKBIA NFKBIZ NGFR NHSL2 NHSL3 NID2 NOCT NOL4L NOL9 NOS2 NOTCH1 NOTCH2 NOX4 NOXA1 NOXO1 NPDC1 NSDHL NTN3 NTS OLFML2B OSBPL1A OTOP2 P2RX7 PAQR5 PARM1 PBLD PCBP2 PDE6B PDLIM7 PET100 PHC2 PHYH PHYHD1 PIEZO1 PIGS PIK3C2B PIP4P1 PIPOX PKN2 PLA2G12B PLAU PLEKHA6 PNRC1 POM121 PPARD PPL PPP1R3B PPRC1 PRDX6 PRELP PSMB5 PTCH2 PTCHD3 PTGER4 PTK7 PTPN23 PTPRF PTTG1IP RAI2 RASGRF2 RASL11A RBP2 RERE RHOC RHOG RIN2 RNF19B RNF223 RNF43 RSAD2 RUSC1 RXRA S100A10 S100A11 S100B S1PR2 SBF1 SBNO2 SCAP SCNN1A SCNN1G SDK1 SEMA3G SERPING1 SF3B2 SF3B4 SFRP2 SH2D4A SHROOM3 SHROOM4 SIAH2 SLC12A9 SLC20A1 SLC25A10 SLC25A29 SLC25A47 SLC26A3 SLC29A1 SLC2A1 SLC2A5 SLC35C1 SLC37A2 SLC38A4 SLC4A2 SLC5A11 SLC5A8 SLC7A1 SLC9A1 SLCO2A1 SMARCD2 SMTN SNRNP200 SOCS3 SPAG5 SPEG SPEN SPTSSB SREBF1 SSH2 STEAP3 STXBP1 SULT1B1 SUPT5H TAGLN TAP1 TEX2 TGIF1 TGM4 THY1 TINAG TLE3 TLN1 TMBIM6 TMEM127 TMEM79 TNFRSF21 TNRC18 TNS1 TNS4 TNXB TPRN TRIB1 TSPAN7 TTC7B TUBB UBE2S UNC93A UPB1 WIPF2 ZBTB16 ZDHHC5 ZFP36 ZFP36L1 ZFP36L2 ZMIZ2 ZNF362 ZNF609 ZNF638 ZNF710 ZYX

Column: 12915_2020_743_MOESM12_ESM.xlsx-Quail_Ileum_1_ConvHP-chicken_ortholog
Caption: in quail, we examined pathway and GO term enrichment of DEGs (see Additional file **12**)  List of differentially expressed genes, FDR < 0.05 and fold change > 1.6 in infection study
Genes (357): ABCA2 ABCA3 ABR ACE ACOT12 ACTA1 ADAM28 ADI1 AGRN AHNAK2 AIFM2 AKR1D1 ALDH1A3 ALDOC ANKRD26 ANKRD9 ANO5 AQP8 ARHGAP32 ARHGEF10L ARHGEF11 ARID5A ASAH2 ASS1 ATN1 ATP1A2 ATP2B1 ATP2B4 B3GNT2 B3GNT7 B4GALNT3 B4GALT1 BAG3 BCAR1 BEST4 BLTP2 BOP1 BPI BRD2 C14orf180 C6orf132 CA2 CA9 CALB1 CAPN1 CAPN15 CAT CBS CCL19 CCNI CCT3 CD274 CD36 CDADC1 CDH3 CDH5 CDO1 CDON CGREF1 CIART CIDEA CLCN7 CLIC2 CLK2 CMPK2 CNNM4 CNOT12 COL1A1 COL1A2 CORO7 CPO CREB3 CROCC CTH CUTA CYBRD1 CYP2W1 CYP4V2 DAB1 DAG1 DDT DHX58 DNMT1 DYNLT3 ECM1 EIF1 EIF4G1 ELAPOR1 ENDOD1 ENPP7 EPHB3 ERBB2 ERBB3 ESM1 ESPN F3 FABP3 FABP5 FAM20C FAM3B FASTK FBLIM1 FBLN5 FBRSL1 FKBP5 FKRP FLVCR2 FMNL1 FN1 FOXD2 FOXP2 FURIN GDF10 GGT1 GIP GIT1 GJB1 GJB2 GLDC GLMP GLP2R GPRC5A GPRC5C GSTK1 GSTT1 GUCY1A2 HAAO HECTD4 HELZ2 HHIP HHLA2 HINT2 HK1 HK2 HMOX2 HOXB13 HPX HSD17B2 HSPB1 HSPB8 HSPG2 IDNK IFIT5 IGFBP5 IL34 INTS3 IRF2BP2 IRF7 IRS1 ITGB6 ITIH5 IYD JAK3 JUP KANSL2 KCNH2 KCNQ1 KDF1 KHDRBS3 KHK KIAA0319L KLB KLF11 KLF5 LAMA5 LCN15 LCT LRP1 LRRC75A LTBP2 LY6E MACF1 MAL MAP1LC3A MAP1S MAP3K14 MAP7D1 MAPK1IP1L MARVELD1 MCAM MECOM MFAP5 MFGE8 MGST2 MIF MMRN2 MOV10 MPST MRC2 MSMO1 MST1 MTSS2 MYO18A MYOCD MYRFL NAA40 NANP NBEAL2 NCKAP1L NCS1 NFKB2 NFKBIA NFKBIZ NGFR NHSL2 NHSL3 NID2 NOCT NOL9 NOS2 NOTCH1 NOTCH2 NOX4 NOXA1 NOXO1 NPDC1 NSDHL NTN3 NTS OASL OLFML2B OSBPL1A OTOP2 P2RX7 PAQR5 PARM1 PBLD PDE4DIP PDE6B PDLIM7 PHC2 PHYH PIEZO1 PIGS PIK3C2B PIPOX PKN2 PLA2G12B PLAU PLEKHA6 PNRC1 POM121 PPARD PPL PPP1R3B PPRC1 PRDX6 PRELP PRODH PSMB5 PTCH2 PTGER4 PTK7 PTPN23 PTPRF RAI2 RASGRF2 RASL11A RBM14 RBP2 RDH16 RERE RHOC RIN2 RNF19B RNF223 RNF43 RSAD2 RUSC1 RXRA S100A10 S100A11 S100B S1PR2 SBF1 SBNO2 SCAP SCNN1A SCNN1G SDK1 SEMA3G SERPING1 SF3B4 SFRP2 SH2D4A SHROOM3 SHROOM4 SIAH2 SLC12A9 SLC20A1 SLC22A13 SLC25A29 SLC25A47 SLC26A3 SLC29A1 SLC2A1 SLC2A5 SLC35C1 SLC36A1 SLC37A2 SLC38A4 SLC4A2 SLC5A1 SLC5A11 SLC5A8 SLC7A1 SLC9A1 SLCO2A1 SMARCD2 SMLR1 SMTN SNRNP200 SOCS3 SPAG5 SPEG SPEN SPTSSB SREBF1 SSH2 STEAP3 STXBP1 SUPT5H TAGLN TAP1 TEX2 TGIF1 TGM4 THY1 TINAG TLE3 TLN1 TMBIM6 TMEM127 TMEM79 TNFRSF21 TNRC18 TNS1 TNS4 TPRN TRIB1 TSPAN7 TTC7B TTLL2 UBAP2L UBE2L6 UBE2S UPB1 WIPF2 ZBTB16 ZDHHC5 ZFP36L1 ZFP36L2 ZNF362 ZNF609 ZNF638 ZNF710 ZYX

Column: 12915_2020_743_MOESM12_ESM.xlsx-Quail_Ileum_1_ConvHP-duck_ortholog
Caption: in quail, we examined pathway and GO term enrichment of DEGs (see Additional file **12**)  List of differentially expressed genes, FDR < 0.05 and fold change > 1.6 in infection study
Genes (267): ABCA2 ABCA3 ABR ACE ACOT12 ACTA1 ADI1 AGRN AIFM2 AKR1D1 ALDH1A3 ALDOC ANKRD9 ANO5 AQP8 ARHGAP32 ARHGEF10L ARHGEF11 ASAH2 ASAP3 ASS1 ATN1 ATP2B1 B3GNT2 B3GNT7 B4GALNT3 B4GALT1 BAG3 BCAR1 BLTP2 BRD2 BRD4 CA2 CALB1 CAPN1 CAPN15 CAT CCL19 CCNI CCT3 CD274 CD36 CDADC1 CDH5 CDO1 CDON CIDEA CLK2 CMPK2 CNNM4 CNOT12 COL1A2 CPO CTH CUTA DAB1 DDT DHX58 DNMT1 DYNLT3 EIF4G1 ENDOD1 ENPP7 ESM1 ETV7 F3 FAM20C FAM3B FBLIM1 FBLN5 FBRSL1 FKBP5 FLVCR2 FN1 FOXP2 FOXP4 G6PC1 GDF10 GGT1 GIP GJB1 GLDC GLMP GLP2R GPRC5C GSTK1 GUCY1A2 HAAO HECTD4 HELZ2 HHIP HK1 HMGCS1 HMOX2 HOXB13 HPX HSD17B2 HSPG2 IDNK IGFBP5 INTS3 IRF7 IRS1 ITGB6 IYD JUP KANSL2 KCNE1 KCNQ1 KDF1 KHDRBS3 KIAA0319L KLB KLF11 KLF5 LAMA5 LCT LMNA LRP1 LRRC75A LTBP2 MACF1 MAL MAP3K14 MAPK1IP1L MARVELD1 MCAM MECOM MFAP5 MGST2 MIF MMRN2 MOV10 MPST MRC2 MROH1 MSMO1 MYO18A MYOCD MYRFL NANP NCS1 NFKB2 NFKBIA NFKBIZ NGFR NHSL2 NID2 NOCT NOL4L NOL9 NOS2 NOTCH1 NOTCH2 NOX4 NOXA1 NOXO1 NSDHL NTS OLFML2B OSBPL1A OTOP2 P2RX7 PAQR5 PARM1 PBLD PDE6B PDLIM7 PHYH PHYHD1 PIEZO1 PIGS PKN2 PLA2G12B PLAU PLEKHA6 PNRC1 POM121 PPARD PPL PPP1R3B PPRC1 PRDX6 PRELP PTCH2 PTGER4 PTK7 PTPN23 RASGRF2 RASL11A RBP2 RERE RHOC RHOG RIN2 RNF19B RNF223 RNF43 RSAD2 RUSC1 S100A10 S100A11 S100B SBF1 SBNO2 SCAP SCNN1A SCNN1G SDK1 SFRP2 SH2D4A SHROOM3 SIAH2 SLC12A9 SLC20A1 SLC22A13 SLC25A10 SLC25A29 SLC25A47 SLC26A3 SLC29A1 SLC2A1 SLC2A5 SLC35C1 SLC37A2 SLC38A4 SLC5A11 SLC5A8 SLC7A1 SLCO2A1 SMARCD2 SMTN SNRNP200 SOCS3 SPAG5 SPEN SPTSSB SSH2 STEAP3 SUPT5H TAP1 TEX2 TGIF1 TGM4 THY1 TINAG TMEM127 TMEM79 TNFRSF21 TNRC18 TNS1 TNS4 TNXB TPRN TRIB1 TSPAN7 TTC7B UBAP2L UNC93A UPB1 ZBTB16 ZDHHC5 ZFP36L1 ZNF609 ZNF638 ZNF710 ZYX

Column: 12915_2020_743_MOESM12_ESM.xlsx-Quail_Ileum_1_LPvHP-gene
Caption: in quail, we examined pathway and GO term enrichment of DEGs (see Additional file **12**)  List of differentially expressed genes, FDR < 0.05 and fold change > 1.6 in infection study
Genes (1546): A1CF AADAC ABAT ABCA2 ABCA3 ABCA7 ABCC2 ABCC4 ABCC6 ABCC9 ABCD3 ABCG5 ABCG8 ABHD18 ABHD2 ABHD3 ABR ACAA1 ACAA2 ACE ACER1 ACLY ACO1 ACO2 ACOD1 ACOT12 ACOT9 ACOX2 ACOX3 ACSL1 ACSL3 ACSL5 ACTA1 ACTG2 ACTN3 ADA ADAM28 ADAM33 ADAMTS1 ADAMTS8 ADAMTSL2 ADCY6 ADCY9 ADGRA2 ADGRG4 ADGRG6 ADGRG7 ADI1 ADIPOQ ADM ADRA2A AFMID AFTPH AGAP3 AGPS AGRN AHCYL1 AHCYL2 AHDC1 AHNAK2 AHR AHRR AK3 AKAP8 AKIRIN2 AKNA AKR1A1 AKR1D1 ALDH1A3 ALDH5A1 ALDH7A1 ALDH8A1 ALDOB ALDOC AMACR AMPD2 AMPD3 ANK3 ANKFY1 ANKMY2 ANKRA2 ANKRD28 ANKRD9 ANO1 ANO4 ANO5 ANO8 ANXA1 ANXA6 ANXA8L1 AP1AR AP1B1 AP3B1 AP3B2 APAF1 APBA3 APBB1 APC APOB AQP8 ARFGEF2 ARFGEF3 ARHGAP18 ARHGAP5 ARHGEF11 ARHGEF17 ARHGEF38 ARHGEF5 ARID5A ARL4C ARSA ARSK ASAP3 ASCC3 ASCL2 ASPM ASRGL1 ASS1 ATF4 ATF7 ATG2B ATG4C ATG5 ATG7 ATN1 ATP11B ATP13A2 ATP1A1 ATP2B1 ATP2B2 ATP2B4 ATP6V0A2 ATP6V0D2 ATP7B ATP8B1 ATRN B3GALT5 B3GNT2 B3GNT5 B3GNT7 B4GALNT3 B4GALNT4 B4GALT1 BACH1 BAG2 BAIAP2L2 BAZ2A BCAR1 BCL11B BCL6 BEND6 BEST4 BFSP1 BHLHE40 BHLHE41 BLTP2 BMP3 BOC BOP1 BPHL BPI BRD10 BRD2 BRD4 BTBD8 BTBD9 BTD BTG1 BUB3 C1GALT1C1 C1QTNF12 C7 CA4 CA9 CABIN1 CACNA1C CACNA1D CACNA2D2 CACNG1 CAD CALB1 CAMKK2 CANX CAP2 CAPN1 CAPN15 CAPN5 CAPN6 CAPN7 CAPN9 CARMIL2 CASKIN2 CASP6 CASP8AP2 CAT CAV1 CAVIN1 CBFA2T3 CCDC125 CCDC141 CCDC3 CCDC47 CCDC61 CCDC69 CCK CCKAR CCL19 CCN2 CCNI CCSER2 CCT2 CCT3 CCT8 CD226 CD244 CD2AP CD36 CD3E CD6 CD7 CD79B CD81 CDADC1 CDC25B CDC6 CDCA3 CDH5 CDIP1 CDK18 CDK5RAP3 CDK7 CDKL2 CDKN1A CDO1 CDON CDR2 CDT1 CDX2 CEBPB CEND1 CEP120 CEP152 CEP95 CERCAM CERT1 CFAP73 CFL2 CFTR CGN CGREF1 CHD1 CHDH CHKA CHMP4C CHN1 CHORDC1 CHPF CHRD CHRDL2 CHST4 CIART CIDEA CIP2A CKAP2L CLCN7 CLCNKA CLDN10 CLDN2 CLDN34 CLDN7 CLGN CLIC5 CLIP2 CLK2 CLMN CLOCK CLSTN1 CLTA CLU CMAS CMPK2 CMTM4 CMTR1 CNDP1 CNDP2 CNGA4 CNN1 CNNM2 CNOT12 CNP COL16A1 COL18A1 COL1A1 COL1A2 COL21A1 COL4A2 COL5A1 COL6A1 COL6A2 COL6A3 COL8A1 COMMD5 COPG2 CORO1B CORO2A CORO6 CORO7 CPEB1 CPO CPT2 CPZ CRACDL CRAT CREB3L3 CRELD1 CRIM1 CRIP2 CRISPLD2 CROCC CROT CRPPA CRTAM CRY2 CRYL1 CRYZ CSE1L CSF1 CSPG4 CSRP2 CTH CTR9 CTSH CTXN1 CUEDC1 CXCL12 CYGB CYSTM1 CYTH1 DAB1 DACT1 DAG1 DALRD3 DAZAP2 DBN1 DBNL DCAF13 DCBLD2 DCP1A DCTN2 DCUN1D2 DDC DDR2 DDT DDX24 DDX56 DDX60 DEGS1 DENND4C DENND5B DERA DES DGAT2 DGKB DGKG DGKQ DHX29 DHX58 DIO1 DIP2A DMBT1 DMXL1 DMXL2 DNAJB5 DNAJB6 DNAJC11 DNAJC3 DOCK2 DOCK4 DOCK9 DOP1A DPP4 DPYD DPYSL3 DRAM1 DSP DTWD2 DUSP1 DUSP3 DUSP5 DYNC1I2 DYNLT3 DYSF EBF4 ECHDC3 ECI2 ECM1 ECT2 EDA2R EFL1 EFNA5 EGR3 EHD2 EHHADH EIF1 EIF2AK2 EIF3F EIF4E3 EIF4G1 ELF3 ELMOD1 ELMOD2 ELOVL1 ELOVL7 EMILIN1 EMILIN2 EML4 ENDOD1 ENDOV ENPEP ENPP3 ENPP6 ENTPD2 ENTPD4 ENTPD5 EPG5 EPHA3 EPHB3 EPRS1 EPS15L1 EPSTI1 ERBB2 ERBB3 ERCC6L2 ERCC8 ERMP1 ESM1 ESPN ETFDH ETV5 EXOC3L4 EXPH5 EYA3 F10 F2 F3 F8 FAAP100 FABP1 FABP2 FABP3 FAM107A FAM120B FAM135A FAM151B FAM168A FAM185A FAM20A FAM20C FAM3B FAM50A FAM89A FANCC FAR2 FARP2 FARSB FASTK FBLN5 FBRSL1 FBXL12 FBXL5 FBXO4 FCHO1 FCHSD2 FER FER1L6 FERMT2 FETUB FEZ1 FGD3 FGFR1 FHIP1B FHL2 FHOD1 FHOD3 FILIP1L FIS1 FKBP5 FKBP9 FKRP FKTN FLII FLOT2 FLVCR2 FMNL1 FMOD FN1 FNBP4 FOCAD FOXD2 FOXF2 FOXI1 FOXN2 FOXP4 FRMD1 FRMD4A FRMD4B FURIN FXYD6 FZD1 FZD7 G6PC1 GAK GAL3ST2 GAL3ST4 GALK2 GALNT4 GALNT7 GAPVD1 GAS1 GAS2L1 GATA5 GBA1 GCG GCNT4 GDF10 GDPD1 GDPD4 GFPT1 GFRA1 GFRA3 GFRA4 GGCX GGT1 GHDC GID8 GIT1 GJB1 GJC1 GK5 GLDC GLI2 GLOD5 GLP2R GLT8D1 GLUD1 GLUL GNA14 GNAT1 GNG2 GNPDA1 GNPNAT1 GOLM1 GOLT1A GPA33 GPATCH2 GPATCH3 GPC1 GPD2 GPHN GPN2 GPR68 GPRC5C GPRIN3 GRAP GRHPR GRIN3B GRK2 GSDME GSE1 GSR GSTK1 GUCY1A2 GUCY2C GUCY2F GYPC HAAO HACD3 HACL1 HADHA HAP1 HAUS6 HEATR1 HELZ HELZ2 HEPHL1 HES1 HEY2 HEYL HHAT HHIP HHLA2 HIBCH HINT2 HIP1 HIP1R HIVEP1 HIVEP3 HLX HMG20A HMOX1 HMOX2 HNF4G HNRNPUL2 HOXA10 HOXA11 HOXA13 HOXA9 HOXB13 HOXB9 HOXC8 HOXD8 HPSE HRH1 HS3ST1 HSD17B12 HSD17B2 HSD17B4 HSDL2 HSP90AB1 HSPB1 HSPB7 HSPB8 HSPG2 HUNK HVCN1 IARS1 ICE2 ID2 IDH1 IDNK IFI30 IFI35 IFIH1 IFNGR1 IGFBP2 IGFBP4 IGFBP5 IGLL1 IGSF3 IGSF5 IL17RC IL22RA2 IL2RB IL2RG IL34 IL4I1 IL7R ILK IMPA1 INSIG2 INTS10 INTS3 IQGAP2 IRF2BP2 IRF2BPL IRF4 IRF5 IRF7 IRS1 IRS2 ISOC1 ITGA7 ITGA8 ITGB4 ITGB6 ITGB8 ITIH5 ITPR2 ITPR3 ITSN1 ITSN2 IYD JAK2 JAK3 JCHAIN JPH2 JUND JUP KANK3 KANSL2 KAT2A KAT8 KCNE1 KCNF1 KCNH2 KCNIP2 KCNK15 KCNK5 KCNQ1 KCNQ4 KCNS2 KDF1 KDM7A KDR KHDRBS3 KHK KIAA0319L KIF16B KIF18A KIF21A KIF5B KIFAP3 KIRREL1 KLB KLF11 KLF15 KLF2 KLF4 KLF5 KLHL10 KMT2D KNG1 KRI1 KY LAG3 LAMA5 LAMB1 LAMC1 LAMC2 LCAT LCORL LCT LDAH LGALS1 LGR5 LIPI LLGL1 LMBRD1 LMBRD2 LMF2 LMNA LMNB1 LMO2 LMOD1 LMTK2 LONP2 LOX LOXL1 LOXL3 LPGAT1 LPL LPXN LRAT LRBA LRCH4 LRP1 LRPPRC LRRC19 LRRC56 LRRC75A LRRC8B LRRC8D LSS LTBP2 LTN1 LURAP1L LY86 LYZ LZTS2 MACF1 MACROD2 MAGT1 MAL MALRD1 MAMDC2 MAN1A1 MAN2A1 MAN2B2 MAOB MAP1LC3A MAP1S MAP2K6 MAP3K1 MAP3K14 MAP4 MAP4K4 MAP7D1 MAPK11 MAPKAPK2 MAPRE2 MARCHF1 MARCHF6 MARVELD1 MAST3 MAVS MAX MBOAT1 MCAM MCCC1 MCF2L MCOLN2 MCTP1 MCUR1 MDH1 ME2 MECOM MECR MEF2B MEIS1 MEP1A MEP1B MERTK METAP1 MFAP5 MFGE8 MFN1 MFSD8 MGAT4D MGAT5 MGST1 MGST2 MICALL1 MICU1 MICU2 MIF MISP MKI67 MLN MLXIPL MMD MME MMP15 MMP2 MMRN2 MN1 MOCS1 MOGAT2 MOGS MOV10 MOXD1 MPEG1 MPI MPRIP MPST MRC2 MROH1 MRPL17 MRPS27 MSRB3 MST1 MST1R MTCL2 MTF1 MTFP1 MTHFD1L MTMR8 MTREX MTSS2 MTTP MUC13 MUC5AC MVB12B MXD4 MXRA7 MYL9 MYO18A MYO1E MYOCD MYRF MYRFL NAA35 NAA40 NAAA NACAD NANP NARS1 NBAS NBEAL2 NBR1 NCKAP1L NCLN NCOA7 NCS1 NDRG4 NDUFA12 NEDD9 NFKBIA NFKBID NFKBIZ NGFR NHSL2 NHSL3 NID2 NIPSNAP1 NKX3-2 NNT NOCT NOL9 NOS2 NOTCH1 NOTCH2 NOX4 NOXA1 NOXO1 NPC1L1 NPDC1 NPHP4 NPR2 NPTX2 NR1D1 NR5A2 NRDE2 NRG4 NRIP1 NRP2 NSA2 NSD1 NSDHL NTN3 NTS NTSR1 NUCB2 NUMA1 NUP155 NUP54 NVL NXNL2 NXPE3 ODC1 OLFM4 OLFML2B OSBPL1A OSBPL3 OSBPL8 OSGIN1 OTOG OTOP2 OVCH2 OXCT1 P2RX2 P2RX7 P2RY4 P2RY6 P3H4 PAK5 PALLD PALS1 PAM PAN2 PAPSS1 PAPSS2 PAQR5 PAQR8 PARD6B PARM1 PATL2 PBLD PBXIP1 PCBP2 PCK1 PCNT PCP4 PCYOX1 PDE3A PDE8A PDE9A PDGFRA PDGFRB PDIA4 PDLIM4 PDLIM7 PDS5A PDXK PDZD8 PDZK1 PDZK1IP1 PEPD PET100 PEX11A PEX6 PGAP4 PGAP6 PGM5 PGR PHC2 PHF3 PHKB PHLDB1 PHYH PHYHD1 PI16 PI4K2B PIEZO1 PIGG PIGK PIGS PIGT PIK3C2B PIK3C2G PIK3C3 PIK3CG PIK3IP1 PIM1 PIM3 PIP4P1 PIPOX PITPNA PJA2 PKIG PLA1A PLA2G12B PLA2G6 PLAA PLAU PLB1 PLBD1 PLBD2 PLCB1 PLCH2 PLCXD2 PLD5 PLEK2 PLEKHA6 PLEKHG1 PLPP7 PLS3 PLVAP PM20D1 PML PNRC1 POLH POLR1A POLR1E POM121 POP5 POPDC2 POSTN POU2AF1 POU2AF3 PPARA PPARD PPL PPP1R12B PPP6R3 PPRC1 PRDM4 PRDX6 PRELP PREX2 PRKCB PRKCZ PRLR PRMT5 PRNP PROCR PROSER2 PRRG3 PRUNE2 PSEN1 PSMB5 PSME4 PSTPIP1 PTAR1 PTBP3 PTCH1 PTCH2 PTCHD3 PTER PTGER2 PTGER4 PTGES PTK7 PTMA PTMS PTN PTP4A1 PTPN23 PTPN3 PTPRB PTPRS PTTG1IP PUM3 PXK PXN PYCR3 PYGO2 QSOX1 RAB3C RAB5C RAB8A RABEP1 RABL3 RAI14 RAI2 RALGDS RAMP2 RAP1GAP2 RARG RASEF RASGRF2 RASL10B RASL11A RBM24 RBM28 RBMS2 RBP2 RBPMS RBPMS2 RCC2 RDM1 RERE RFX5 RGL1 RGMA RGS1 RGS14 RGS5 RHBDD1 RHBDF2 RHOB RHOC RHOG RHOJ RIC1 RIC8B RICTOR RIMBP2 RINT1 RIOK2 RIPK1 RIPOR2 RMI2 RNASEL RNF128 RNF157 RNF185 RNF19B RNF20 RNF213 RNF215 RNF216 RNF223 RNF31 RNF43 RNH1 ROS1 RPL28 RPRM RPS10 RPS6KB2 RRP12 RSAD2 RUBCN RUNDC3B RUSC1 RUSC2 RXRA RYR2 S100A10 S100A11 S100B SAMD12 SAMD4A SAP130 SAR1B SARAF SBF1 SBNO2 SCAF11 SCAP SCARA5 SCARF2 SCFD1 SCNN1A SCNN1G SCP2 SCRIB SCUBE3 SDAD1 SDC3 SDC4 SDCBP2 SDF2L1 SDK2 SDSL SEC23A SEC63 SECISBP2L SEL1L SEL1L3 SELENOI SELENOW SEMA3B SEMA4B SEMA4C SEMA4D SERPINB5 SERPING1 SESN2 SESN3 SF3B2 SF3B4 SFRP1 SFRP2 SFT2D2 SFXN3 SFXN5 SGK2 SGPP2 SGTA SH2B2 SH2D4A SH3BGRL SH3RF3 SHISA4 SHISA5 SHROOM2 SHROOM4 SI SIAH2 SIK1 SKAP1 SKIC3 SLBP SLC10A2 SLC12A9 SLC13A2 SLC16A1 SLC16A10 SLC16A3 SLC16A5 SLC16A9 SLC1A1 SLC20A1 SLC25A10 SLC25A13 SLC25A29 SLC25A4 SLC25A48 SLC25A51 SLC26A1 SLC26A6 SLC2A1 SLC2A12 SLC2A5 SLC31A1 SLC35B4 SLC35C1 SLC35F2 SLC37A2 SLC38A9 SLC3A1 SLC40A1 SLC41A1 SLC41A3 SLC43A2 SLC46A3 SLC4A2 SLC4A4 SLC51A SLC51B SLC5A11 SLC5A12 SLC5A8 SLC5A9 SLC6A14 SLC6A20 SLC6A4 SLC6A6 SLC6A8 SLC75A1 SLC7A1 SLC7A5 SLC7A6 SLC7A9 SLC8B1 SLC9A1 SLC9A3 SLIT1 SLITRK6 SLTM SMAD3 SMARCA4 SMARCC2 SMC2 SMG5 SMIM13 SMO SMOC1 SMPD1 SMPDL3B SMTN SMU1 SMYD1 SNAP23 SND1 SNRNP200 SNTA1 SNTB1 SNX10 SNX2 SNX30 SOBP SOCS1 SOCS3 SOD1 SORD SOSTDC1 SOX4 SOX6 SPAG5 SPAG9 SPARC SPART SPECC1L SPEG SPIC SPIN1 SPP1 SPPL2B SPTBN1 SPTLC1 SPTSSB SRD5A2 SREBF1 SRF SRP19 SSH2 ST3GAL4 ST3GAL5 ST6GALNAC4 ST8SIA1 ST8SIA6 STAB1 STAP1 STARD13 STARD4 STARD5 STAT1 STAT2 STBD1 STEAP3 STIM1 STK3 STX5 STX7 STXBP1 STXBP6 SUCLA2 SUN2 SUPT5H SURF4 SUSD2 SYBU SYNC SYNPO2 TAC1 TACC1 TADA1 TAGLN TANGO6 TAP1 TAP2 TBC1D22A TBC1D24 TBC1D30 TBC1D4 TBK1 TBL3 TCF21 TCF7 TCIRG1 TDRD7 TEC TENM3 TES TESK1 TESK2 TEX2 TFCP2L1 TFPI2 TGFB1 TGIF1 TGM2 THBD THNSL2 THSD4 THY1 TIMELESS TIMP2 TINAG TJP1 TJP3 TKFC TLE3 TLN1 TM4SF4 TMBIM6 TMCC3 TMEM123 TMEM127 TMEM128 TMEM132A TMEM135 TMEM150C TMEM171 TMEM196 TMEM198 TMEM200A TMEM209 TMEM229B TMEM252 TMEM41B TMEM53 TMEM63C TMEM86A TMEM97 TMT1A TMTC3 TMX2 TNC TNFRSF13B TNFRSF21 TNFRSF25 TNFRSF6B TNIK TNK2 TNNT3 TNPO1 TNRC18 TNRC6A TNS1 TNS3 TNS4 TNXB TOR2A TOR4A TP53I3 TPCN2 TPM1 TPPP3 TPRN TRAF3IP2 TRAFD1 TRAK1 TRAM2 TRAPPC10 TRIB1 TRIL TRIM3 TRIM36 TRIM47 TRIQK TRPM5 TRPM6 TSC22D1 TSHZ1 TSPAN13 TSPAN4 TSPAN7 TTC31 TTC38 TTC39A TTPA TTYH2 TUT7 TWF1 TXLNG TXNDC11 TXNIP TXNL1 UAP1 UBA7 UBALD1 UBE2S UBL4A UBQLN1 UBR2 UBR5 UBXN4 UEVLD UFL1 UGGT1 ULK1 UNC13C UNC5C UNC93A UPB1 UPP1 UPP2 USH1C USP10 USP18 USP19 USP25 USP36 USP6NL USP8 UTP15 VAV2 VILL VIM VIPR1 VPS13C VPS18 VPS28 VPS35 VPS36 VPS51 VWA8 WASF2 WASF3 WBP2 WDR36 WDR6 WDR70 WDR72 WFDC1 WIPF2 WLS WNK1 WNK2 WSB1 WSCD2 WT1 XPNPEP1 XPO4 XYLB YBX3 ZBTB41 ZBTB43 ZC3H12D ZC3H7A ZC4H2 ZDHHC21 ZFAT ZFP36 ZFP36L1 ZFP36L2 ZFYVE16 ZFYVE27 ZFYVE9 ZMIZ2 ZNF362 ZNF503 ZNF609 ZNF638 ZNF644 ZNF703 ZNF704 ZNF710 ZNFX1 ZNRF1 ZP2 ZYX ZZEF1
